Paper: PMC8390677
Gene lists read by software from the paper's tables and supplementary files (Rummagene). Names were converted to human gene symbols, whatever the organism studied; row order is not kept.

Column: 41467_2021_25340_MOESM4_ESM.xlsx-Fig_1A_B_C_Supp_1A-GeneName
Genes (769): ABCA4, ABHD17B, ABHD5, ABL2, ACER3, ACKR3, ACSL1, ADA, ADAM19, ADAM8, ADAMTS12, ADAMTS4, ADAMTS7, ADAMTS9, ADD3, ADGRE1, ADGRE2, ADGRE3, ADGRG1, ADGRG3, ADM, ADNP2, AEN, AFF4, AGO2, AGPAT4, AIF1, AKAP12, AKAP13, ALAS1, ALOX12B, ALOX5, ALPK3, AMD1, AMPD2, ANGPT2, ANGPTL4, ANTXR2, AOAH, APBA2, APBB1IP, APOBEC3A, APOBR, APOL6, APOLD1, ARHGAP29, ARHGAP4, ARHGAP9, ARID3A, ARID4B, ARID5A, ARID5B, ARIH1, ARL13B, ARL4C, ARL5B, ARPC5L, ARRB2, ARRDC3, ART4, ASXL1, ATG2A, ATP13A3, B3GNT5, B3GNT7, B4GALT5, BACH1, BAG3, BASP1, BATF3, BAZ1A, BBC3, BCAR1, BCAR3, BCAT1, BCL10, BCL2A1, BCL2L11, BCL6, BCORL1, BDKRB2, BID, BIRC2, BIRC3, BLK, BMAL1, BMP2, BTBD19, C16orf54, C17orf107, C2CD4A, C2CD4B, C3orf52, C6orf141, C9orf72, CALCRL, CCDC102B, CCDC9, CCL2, CCL20, CCL21, CCN1, CCNK, CCNT1, CCNYL1, CCR4, CCR7, CD163, CD163L1, CD1A, CD200, CD22, CD274, CD28, CD300A, CD300E, CD37, CD5, CD53, CD55, CD6, CD79A, CD83, CD86, CDC42EP2, CDC42EP3, CDH13, CDK17, CDK2, CDK6, CDKN1A, CEBPD, CEMIP2, CEP170, CGNL1, CHD1, CHD7, CHIC2, CHRDL1, CLDN1, CLEC12A, CLEC4E, CLN8, CMTM7, CNKSR3, CNST, COLEC12, COQ10B, CORO1A, COTL1, COXFA4L3, CPEB4, CREB5, CREM, CRY1, CSF1R, CSF2RA, CSF3, CSF3R, CSRNP1, CST7, CTSS, CTTNBP2NL, CUBN, CXCL1, CXCL11, CXCL16, CXCL3, CXCL8, CXCL9, CXCR1, CXCR2, CXCR4, CYBA, CYBB, CYLD, CYP4F3, CYTH1, CYTH4, CYTIP, DAPK3, DCP1A, DCUN1D3, DDIT3, DDIT4, DENND4A, DEPP1, DGAT2, DLC1, DLGAP2, DMTN, DNAJA1, DNAJA4, DNAJB4, DNAJB9, DNMBP, DOCK5, DOK2, DOK3, DOT1L, DTX1, DUSP10, DUSP4, DUSP5, DUSP6, DUSP8, DYRK3, EFEMP1, EFHD2, EFNA5, EGLN3, EHD1, EIF1AY, EIF5, ELF1, ELL, ELL2, ELOA, ELOVL5, EMILIN2, EMP1, ENTREP1, EPB41L2, EPHB2, EREG, ERF, ERI1, ERO1A, ERRFI1, ETS2, EXOC3L1, EZH2, F3, FAM107B, FAM171B, FAM174B, FAM222A, FAM43A, FBXO11, FBXO34, FCAR, FCER1A, FCER1G, FCGR2A, FCGR2C, FCGR3B, FCMR, FCN1, FEM1C, FERMT3, FFAR2, FGD2, FLNC, FLT4, FMNL1, FN1, FNIP2, FOSL1, FOSL2, FOXC2, FOXO1, FPR1, FPR2, FPR3, FYB1, G0S2, GAB2, GAS7, GBP1, GBP2, GBP5, GCH1, GCNT2, GJA1, GJB6, GLA, GLIS3, GLT1D1, GMFG, GNA13, GNG2, GOLGA8M, GPR132, GPR183, GPR35, GPRC5A, GPRIN3, GPSM3, GRHL1, GZMB, HAPSTR1, HAS2, HBEGF, HCK, HCLS1, HELZ2, HEY1, HIC1, HIF1A, HILPDA, HIVEP2, HK2, HK3, HLA-DRA, HMGA1, HMOX1, HSH2D, HSPB8, HSPH1, ICAM1, ICAM3, IDI1, IER3, IFIH1, IFRD1, IGF1, IL10, IL1B, IL1RN, IL2RG, IL36G, IL4I1, IL7R, INO80D, INSIG1, IPMK, IQCJ-SCHIP1, IRAK2, IRF1, IRF4, IRF7, IRF8, IRGQ, ISG20, ITGA4, ITGA5, ITGAL, ITGAM, ITGAX, ITGB2, ITPKC, ITPRIP, IVL, IVNS1ABP, JARID2, JMJD1C, JMJD6, KALRN, KBTBD11, KCNJ2, KCNK6, KDM5D, KDM6B, KIAA0232, KIF21B, KLF6, KLHL15, KLHL21, KLHL24, KLHL4, KLHL6, KLK12, KMT2E, KPNA4, KRT24, KRT6B, KRTDAP, KYNU, LACTB, LAPTM5, LAT2, LAYN, LCN10, LCOR, LCP1, LCP2, LDLR, LEMD3, LGMN, LIF, LILRA2, LILRA5, LILRB2, LIMD2, LIPG, LITAF, LONRF3, LOX, LPXN, LRRC25, LRRC8B, LSMEM1, LST1, LTB, LUZP1, LYN, LYPD5, LYVE1, LYZ, MAFF, MAFG, MAFK, MAP1S, MAP2K3, MAP3K8, MAP4K2, MAPKAPK2, MARCKS, MAST4, MB21D2, MBOAT1, MCL1, MCOLN2, MED13, MEDAG, MGAM, MLXIP, MME, MMP1, MMP10, MMP9, MMRN1, MNDA, MOB3A, MPEG1, MRNIP, MS4A6A, MSMO1, MSX1, MX2, MXD1, MYADM, MYL4, MYO1F, MYO1G, NABP1, NAMPT, NCF1, NCF2, NCF4, NCKAP1L, NCKAP5L, NCOA7, NDEL1, NDRG1, NEDD9, NEURL3, NFAM1, NFAT5, NFATC1, NFATC2, NFIL3, NFKB1, NFKB2, NFKBIA, NFKBIB, NFKBID, NFKBIE, NFKBIZ, NFYA, NID1, NID2, NKG7, NKX3-1, NLRP3, NNMT, NOCT, NR2F1, NR4A3, NRIP1, NRP2, NUAK2, NUFIP2, OAF, OASL, OSBP2, OSM, OTUD4, P2RY10, P2RY13, P2RY8, PADI2, PADI4, PARVG, PAX8, PDE4A, PDK4, PDP1, PDPN, PELI1, PFKFB3, PGM2L1, PHF13, PHF23, PHLDA1, PHLDB2, PI3, PIEZO2, PIGA, PIK3AP1, PIK3R5, PILRA, PIM1, PIM2, PKHD1L1, PKIG, PLA2G4C, PLAUR, PLCB2, PLCXD1, PLEK, PLEKHF1, PLEKHG1, PLEKHO1, PLEKHO2, PLIN2, PLK3, PLOD2, PLXNC1, PMAIP1, PMEL, PMP22, PNP, PNPLA8, PNRC2, PPFIBP1, PPIF, PPM1D, PPP1R15A, PPP1R15B, PPP1R2, PPP1R3B, PPP2R1B, PPRC1, PPTC7, PRDM1, PRDM8, PRF1, PRKCB, PRMT2IP, PROK2, PROX1, PSME4, PTGS2, PTP4A1, PTPN14, PTPRC, PTPRE, PTX3, PXDC1, R3HDM4, RAB11FIP1, RAB11FIP5, RAB31, RAB8B, RALGDS, RASGRP2, RASGRP4, RASSF2, RASSF5, RBKS, RBM38, RCAN1, REL, RELN, RELT, RGS16, RGS2, RHOG, RHOJ, RIGI, RIPK2, RIPOR2, RLF, RLIM, RND1, RNF122, RNF152, RNF19B, RRP12, RUNX3, S100A12, S100A8, S100A9, SAMD4A, SAMSN1, SASH3, SAT1, SAV1, SBNO2, SCARF1, SCHIP1, SEC24A, SELE, SELL, SELPLG, SEMA3D, SEMA4D, SEMA7A, SERPINA1, SERPINB1, SERPINB2, SERPINB9, SERPINE1, SERTAD1, SERTAD2, SESN2, SGMS2, SH2B3, SH2D2A, SH3TC1, SHB, SHROOM4, SIGLEC10, SIPA1, SIRAL2, SIRPB2, SKIL, SLA, SLC11A1, SLC16A3, SLC1A5, SLC25A25, SLC25A44, SLC2A3, SLC30A7, SLC35E4, SLC38A2, SLC38A4, SLC41A1, SLC43A2, SLC43A3, SLC45A3, SLC45A4, SLC4A7, SLC7A5, SLC7A7, SLCO4A1, SLPI, SNTB2, SOCS1, SOCS2, SOCS5, SOD2, SORL1, SOX17, SOX7, SPAG9, SPATA2L, SPI1, SPINK9, SPOCK2, SPRR1A, SPRR1B, SPRR2A, SPRR3, SQSTM1, SRGAP2B, SRGN, SSH1, SSH2, ST3GAL1, ST6GALNAC3, ST8SIA4, STARD4, STARD8, STC1, STK17A, STK32B, STK4, STK40, STX11, STX3, SUSD6, SWAP70, SYNE3, SYNJ2, SYNM, TAGAP, TAL1, TBC1D9, TBXAS1, TCAF2, TCIM, TENT4A, TFF3, TFPI, TFPI2, TGFB1, TGFB3, TGIF1, TGIF2, TGM2, THBS1, THEMIS2, TICAM1, TIFA, TIPARP, TLE3, TLE4, TLNRD1, TLR2, TM4SF1, TM4SF18, TMEM51, TMEM70, TMEM88, TNFAIP2, TNFAIP3, TNFAIP6, TNFRSF10B, TNFRSF10D, TNFRSF11A, TNFRSF12A, TNFRSF1B, TNFRSF4, TNFSF13B, TNFSF8, TOP1, TP53BP2, TRAF1, TRAT1, TREM1, TRIB1, TRIM25, TSC22D1, TSC22D2, TSPAN5, TUBB6, TYROBP, UAP1, UCP2, UGCG, UHRF2, UPP1, USP12, USP31, USP9Y, UTY, VAV1, VCAM1, VMP1, VNN2, VPS37B, WAS, WDFY4, WTAP, WWTR1, XBP1, YPEL2, ZAP70, ZBP1, ZBTB10, ZBTB17, ZBTB18, ZBTB21, ZC3H12A, ZC3H12D, ZC3HAV1, ZDHHC14, ZFAND5, ZFPM2, ZNF267, ZNF281, ZNF697, ZNFX1, ZNRF1, ZP2, ZSWIM6

Column: 41467_2021_25340_MOESM4_ESM.xlsx-Fig_1A_B_C_Supp_1A-Gene_ID
Genes (765): ABCA4, ABHD17B, ABHD5, ABL2, ACER3, ACKR3, ACSL1, ADA, ADAM19, ADAM8, ADAMTS12, ADAMTS4, ADAMTS7, ADAMTS9, ADD3, ADGRE1, ADGRE2, ADGRE3, ADGRE5, ADGRG1, ADGRG3, ADM, ADNP2, AEN, AFF4, AGO2, AGPAT4, AIF1, AKAP12, AKAP13, ALAS1, ALOX12B, ALOX5, ALPK3, AMD1, AMPD2, ANGPT2, ANGPTL4, ANTXR2, AOAH, APBA2, APBB1IP, APOBEC3A, APOBR, APOL6, APOLD1, ARHGAP29, ARHGAP4, ARHGAP9, ARID3A, ARID4B, ARID5A, ARID5B, ARIH1, ARL13B, ARL4C, ARL5B, ARPC5L, ARRB2, ARRDC3, ART4, ASXL1, ATG2A, ATP13A3, B3GNT5, B3GNT7, B4GALT5, BACH1, BAG3, BASP1, BATF3, BAZ1A, BBC3, BCAR1, BCAR3, BCAT1, BCL10, BCL2A1, BCL2L11, BCL6, BCORL1, BDKRB2, BID, BIRC2, BIRC3, BLK, BMAL1, BMP2, BTBD19, C16orf54, C17orf107, C2CD4A, C2CD4B, C3orf52, C6orf141, C9orf72, CALCRL, CCDC102B, CCDC9, CCL2, CCL20, CCL21, CCN1, CCNK, CCNT1, CCNYL1, CCR4, CCR7, CD163, CD163L1, CD1A, CD200, CD22, CD274, CD28, CD300A, CD300E, CD37, CD5, CD53, CD55, CD6, CD79A, CD83, CD86, CDC42EP2, CDC42EP3, CDH13, CDK17, CDK2, CDK6, CDKN1A, CEBPD, CEMIP2, CEP170, CGNL1, CHD1, CHD7, CHIC2, CHRDL1, CLDN1, CLEC12A, CLEC4E, CLN8, CMTM7, CNKSR3, CNST, COLEC12, COQ10B, CORO1A, COTL1, COXFA4L3, CPEB4, CREB5, CREM, CRY1, CSF1R, CSF2RA, CSF3, CSF3R, CSRNP1, CST7, CTSS, CTTNBP2NL, CUBN, CXCL11, CXCL16, CXCL2, CXCL3, CXCL8, CXCL9, CXCR1, CXCR2, CXCR4, CYBA, CYBB, CYLD, CYP4F3, CYTH1, CYTH4, CYTIP, DAPK3, DCUN1D3, DDIT3, DDIT4, DENND4A, DEPP1, DGAT2, DLC1, DLGAP2, DMTN, DNAJA1, DNAJA4, DNAJB4, DNAJB9, DNMBP, DOCK5, DOK2, DOK3, DOT1L, DTX1, DUSP10, DUSP4, DUSP5, DUSP6, DUSP8, DYRK3, EFEMP1, EFHD2, EFNA5, EGLN3, EHD1, EIF1AY, EIF5, ELF1, ELL, ELL2, ELOA, ELOVL5, EMILIN2, EMP1, ENTREP1, EPB41L2, EPHB2, EREG, ERF, ERI1, ERO1A, ERRFI1, ETS2, EXOC3L1, EZH2, F3, FAM107B, FAM171B, FAM174B, FAM222A, FAM43A, FBXO11, FBXO34, FCAR, FCER1A, FCER1G, FCGR2A, FCGR3B, FCMR, FCN1, FEM1C, FERMT3, FFAR2, FGD2, FLNC, FLT4, FMNL1, FN1, FNIP2, FOSL1, FOSL2, FOXC2, FOXO1, FPR1, FPR2, FPR3, FYB1, G0S2, GAB2, GAS7, GBP1, GBP2, GBP5, GCH1, GCNT2, GJA1, GJB6, GLA, GLIS3, GLT1D1, GMFG, GNA13, GNG2, GOLGA8M, GPR132, GPR183, GPR35, GPRC5A, GPRIN3, GPSM3, GRHL1, GZMB, HAPSTR1, HAS2, HBEGF, HCK, HCLS1, HELZ2, HEY1, HIC1, HIF1A, HILPDA, HIVEP2, HK2, HK3, HLA-DRA, HMGA1, HMOX1, HSH2D, HSPB8, HSPH1, ICAM1, ICAM3, IDI1, IER3, IFIH1, IFRD1, IGF1, IL10, IL1B, IL1RN, IL2RG, IL36G, IL4I1, IL7R, INO80D, INSIG1, IPMK, IRAK2, IRF1, IRF4, IRF7, IRF8, IRGQ, ISG20, ITGA4, ITGA5, ITGAL, ITGAM, ITGAX, ITGB2, ITPKC, ITPRIP, IVL, IVNS1ABP, JARID2, JMJD1C, JMJD6, KALRN, KBTBD11, KCNJ2, KCNK6, KDM5D, KDM6B, KIAA0232, KIF21B, KLF6, KLHL15, KLHL21, KLHL24, KLHL4, KLHL6, KLK12, KMT2E, KPNA4, KRT24, KRT6B, KRTDAP, KYNU, LACTB, LAPTM5, LAT2, LAYN, LCN10, LCOR, LCP1, LCP2, LDLR, LEMD3, LGMN, LIF, LILRA2, LILRA5, LILRB2, LIMD2, LIPG, LITAF, LONRF3, LOX, LPXN, LRRC25, LRRC8B, LSMEM1, LST1, LTB, LUZP1, LYN, LYPD5, LYVE1, LYZ, MAFF, MAFG, MAFK, MAP1S, MAP2K3, MAP3K8, MAP4K2, MAPKAPK2, MARCHF3, MAST4, MB21D2, MBOAT1, MCL1, MCOLN2, MED13, MEDAG, MGAM, MLXIP, MME, MMP1, MMP10, MMP9, MMRN1, MNDA, MOB3A, MPEG1, MRNIP, MS4A6A, MSMO1, MSX1, MX2, MXD1, MYADM, MYL4, MYO1F, MYO1G, NABP1, NAMPT, NCF1, NCF2, NCF4, NCKAP1L, NCKAP5L, NCOA7, NDEL1, NDRG1, NEDD9, NEURL3, NFAM1, NFAT5, NFATC1, NFATC2, NFIL3, NFKB1, NFKB2, NFKBIA, NFKBIB, NFKBID, NFKBIE, NFKBIZ, NFYA, NID1, NID2, NKG7, NKX3-1, NLRP3, NNMT, NOCT, NR2F1, NR4A3, NRIP1, NRP2, NUAK2, NUFIP2, OAF, OASL, OSBP2, OSM, OTUD4, P2RY10, P2RY13, P2RY8, PADI2, PADI4, PARVG, PAX8, PDE4A, PDK4, PDP1, PDPN, PELI1, PFKFB3, PGM2L1, PHF13, PHF23, PHLDA1, PHLDB2, PI3, PIEZO2, PIGA, PIK3AP1, PIK3R5, PILRA, PIM1, PIM2, PKHD1L1, PKIG, PLA2G4C, PLAUR, PLCB2, PLCXD1, PLEK, PLEKHF1, PLEKHG1, PLEKHO1, PLEKHO2, PLIN2, PLK3, PLOD2, PLXNC1, PMAIP1, PMEL, PMP22, PNP, PNPLA8, PNRC2, PPFIBP1, PPIF, PPM1D, PPP1R15A, PPP1R15B, PPP1R2, PPP1R3B, PPP2R1B, PPRC1, PPTC7, PRDM1, PRDM8, PRF1, PRKCB, PRMT2IP, PROK2, PROX1, PSME4, PTGS2, PTP4A1, PTPN14, PTPRC, PTPRE, PTX3, PXDC1, R3HDM4, RAB11FIP1, RAB11FIP5, RAB31, RAB8B, RALGDS, RASGRP2, RASGRP4, RASSF2, RBKS, RBM38, RCAN1, REL, RELN, RELT, RGS16, RGS2, RHOG, RHOJ, RIGI, RIPK2, RIPOR2, RLF, RLIM, RND1, RNF122, RNF152, RNF19B, RRP12, RUNX3, S100A12, S100A8, S100A9, SAMD4A, SAMSN1, SASH3, SAT1, SAV1, SBNO2, SCARF1, SCHIP1, SEC24A, SELE, SELL, SELPLG, SEMA3D, SEMA4D, SEMA7A, SERPINA1, SERPINB1, SERPINB2, SERPINB9, SERPINE1, SERTAD1, SERTAD2, SESN2, SGMS2, SH2B3, SH2D2A, SH3TC1, SHB, SHROOM4, SIGLEC10, SIPA1, SIRAL2, SIRPB2, SKIL, SLA, SLC11A1, SLC16A3, SLC1A5, SLC25A25, SLC25A44, SLC2A3, SLC30A7, SLC35E4, SLC38A2, SLC38A4, SLC41A1, SLC43A2, SLC43A3, SLC45A3, SLC45A4, SLC4A7, SLC7A5, SLC7A7, SLCO4A1, SLPI, SNTB2, SOCS1, SOCS2, SOCS5, SORL1, SOX17, SOX7, SPAG9, SPATA2L, SPI1, SPINK9, SPOCK2, SPRR1A, SPRR1B, SPRR2A, SPRR3, SQSTM1, SRGAP2B, SRGN, SSH1, SSH2, ST3GAL1, ST6GALNAC3, ST8SIA4, STARD4, STARD8, STC1, STK17A, STK32B, STK4, STK40, STX11, STX3, SUSD6, SWAP70, SYNE3, SYNJ2, SYNM, TAGAP, TAL1, TBC1D9, TBXAS1, TCAF2, TCIM, TENT4A, TFF3, TFPI, TFPI2, TGFB1, TGFB3, TGIF1, TGIF2, TGM2, THBS1, THEMIS2, TICAM1, TIFA, TIPARP, TLE3, TLE4, TLNRD1, TLR2, TM4SF1, TM4SF18, TMEM51, TMEM70, TMEM88, TNFAIP2, TNFAIP3, TNFAIP6, TNFRSF10B, TNFRSF10D, TNFRSF11A, TNFRSF12A, TNFRSF1B, TNFRSF4, TNFSF13B, TNFSF8, TOP1, TP53BP2, TRAF1, TRAT1, TREM1, TRIB1, TRIM25, TSC22D1, TSC22D2, TSPAN5, TUBB6, TYROBP, UAP1, UCP2, UGCG, UHRF2, UPP1, USP12, USP31, USP9Y, UTY, VAV1, VCAM1, VMP1, VNN2, VPS37B, WAS, WDFY4, WTAP, WWTR1, XBP1, YPEL2, ZAP70, ZBP1, ZBTB10, ZBTB17, ZBTB18, ZBTB21, ZC3H12A, ZC3H12D, ZC3HAV1, ZDHHC14, ZFAND5, ZFPM2, ZNF267, ZNF281, ZNF697, ZNFX1, ZNRF1, ZP2, ZSWIM6

Column: 41467_2021_25340_MOESM4_ESM.xlsx-Fig_1A_B_C_Supp_1A-GeneName_1
Genes (273): ABCC9, ACTA2, ADAM33, ADCY1, ADCY3, ADCY5, AEBP1, AFAP1L2, AJUBA, ALDH3A2, ALDH4A1, ANKRD29, ANLN, ANO1, AOC3, APCDD1, APLNR, APOE, AQP3, ARHGEF17, ARHGEF4, ARSI, ASCL2, B4GALT2, BAHCC1, BGN, BHLHE41, BMP7, BOC, C1QTNF1, C1S, C6orf132, CAMKK1, CAMSAP3, CCDC3, CCNA2, CDC42BPG, CDCA7L, CDK18, CEP170B, CHL1, CIART, CMKLR1, CNTFR, CNTN1, COBL, COL14A1, COL16A1, COL17A1, COL5A1, COL5A3, COL6A1, COL6A3, COL6A5, COL7A1, CORIN, CPE, CRABP1, CRABP2, CSPG4, CTSK, CXCL14, CYB561, CYP26B1, CYP4F12, DBP, DCAF4, DCN, DDR1, DKK4, DLL1, DLX3, DSP, EDNRA, EEF2K, EFHD1, EFS, EGFR, ENTPD3, EPS8L2, ERBB2, EVI5L, EVPL, FAT2, FBLN2, FGFR2, FGFR3, FMOD, FOXF2, FRZB, FSHR, GAS1, GJA3, GLCE, GPC1, GPC4, GPNMB, GPRC5C, GPT2, GRID1, GRIP2, GSTT1, HES2, HLF, HOPX, HR, HRC, HSPB7, ID1, IGFBP2, IGSF9, IL17RE, INAVA, IRAG1, ISLR, ITGB5, KCNJ5, KIF18B, KLC3, KLHDC8B, KRCC1, KREMEN1, KREMEN2, KRT15, LAD1, LAMA3, LAMB4, LARGE2, LBH, LGI4, LGR4, LGR6, LRP3, MAB21L4, MACROH2A2, MAPT, MBLAC2, MCAM, MCM4, METTL26, MFGE8, MOXD1, MRC2, MRI1, MRPL4, MST1R, MT1E, MT4, MXRA5, MYH14, MYL9, MYLK, NDFIP2, NET1, NFIX, NGFR, NIPSNAP3A, NOS1, NOTCH3, NPNT, NPR3, NR1D1, NRIP2, NSG1, NT5DC2, NTF3, OPLAH, OVOL1, PACSIN3, PARM1, PAX9, PCDH7, PCDHB11, PCOLCE, PDE3A, PDE5A, PDGFRB, PDLIM2, PER3, PHGDH, PHLDA3, PHYHD1, PITPNM3, PITX1, PKMYT1, PKP1, PLEKHG6, PLEKHH2, POU3F3, PPP2R2C, PRELP, PRRX1, PRSS8, PTK7, PTN, PTP4A3, PTPN13, PTPN5, PTPRF, PYCR3, RAB27B, RAB3C, RAB3D, RAPGEFL1, RARG, RARRES2, RASA4, RCAN2, RGS6, RIN1, RIPK4, RNF128, RNF43, ROR1, RPL7, RPLP0, RPS23, RPS4X, RYR3, SACK1H, SCUBE2, SDC1, SERPINF1, SERTAD4, SGPP2, SHOX2, SIM2, SLC60A1, SLC6A15, SLC7A2, SLITRK3, SMO, SMOC2, SOD3, SORBS2, SOX14, SOX15, SPEG, ST6GALNAC1, STEAP4, STUM, SUSD2, SYNGR1, TAGLN, TBX2, TEF, TENM4, TENT5B, TFAP2A, TFAP2C, TINCR, TMEM128, TMEM237, TMPRSS4, TNC, TNS4, TOP2A, TP53AIP1, TP63, TP73, TPM1, TPO, VEGFD, VSNL1, VWA2, VWA7, WDR17, WIPF3, WNT10A, WNT3A, WNT5A, WNT6, ZNF185

Column: 41467_2021_25340_MOESM4_ESM.xlsx-Fig_1A_B_C_Supp_1A-Gene_ID_1
Genes (273): ABCC9, ACTA2, ADAM33, ADCY1, ADCY3, ADCY5, AEBP1, AFAP1L2, AJUBA, ALDH3A2, ALDH4A1, ANKRD29, ANLN, ANO1, AOC3, APCDD1, APLNR, APOE, AQP3, ARHGEF17, ARHGEF4, ARSI, ASCL2, B4GALT2, BGN, BHLHE41, BMP7, BOC, C1QTNF1, C1S, C6orf132, CAMKK1, CAMSAP3, CCDC3, CCNA2, CDC42BPG, CDCA7L, CDK18, CEP170B, CHL1, CIART, CMKLR1, CNTFR, CNTN1, COBL, COL14A1, COL16A1, COL17A1, COL5A1, COL5A3, COL6A1, COL6A3, COL6A5, COL7A1, CORIN, CPE, CRABP1, CRABP2, CSPG4, CTSK, CXCL14, CYB561, CYP26B1, CYP4F12, DBP, DCAF4, DCN, DDR1, DKK4, DLL1, DLX3, DSP, EDNRA, EEF2K, EFHD1, EFS, EGFR, ENTPD3, EPS8L2, ERBB2, EVI5L, EVPL, FAT2, FBLN2, FGFR2, FGFR3, FMOD, FOXF2, FRZB, FSHR, GAS1, GJA3, GLCE, GPC1, GPC4, GPNMB, GPRC5C, GPT2, GRID1, GRIP2, HES2, HLF, HOPX, HR, HRC, HSPB7, ID1, IGFBP2, IGSF9, IL17RE, INAVA, IQANK1, IRAG1, ISLR, ITGB5, KCNJ5, KIF18B, KLC3, KLHDC8B, KRCC1, KREMEN1, KREMEN2, KRT15, LAD1, LAMA3, LAMB4, LARGE2, LBH, LGI4, LGR4, LGR6, LRP3, MAB21L4, MACROH2A2, MAPT, MBLAC2, MCAM, MCM4, METTL26, MFGE8, MOXD1, MRC2, MRI1, MRPL4, MST1R, MT1E, MT4, MXRA5, MYH14, MYL9, MYLK, NDFIP2, NET1, NFIX, NGFR, NIPSNAP3A, NOS1, NOTCH3, NPNT, NPR3, NR1D1, NRIP2, NSG1, NT5DC2, NTF3, OPLAH, OVOL1, PACSIN3, PARM1, PAX9, PCDH7, PCDHB11, PCOLCE, PDE3A, PDE5A, PDGFRB, PDLIM2, PER3, PHGDH, PHLDA3, PHYHD1, PITPNM3, PITX1, PKMYT1, PKP1, PLEKHG6, PLEKHH2, POU3F3, PPP2R2C, PRELP, PRRX1, PRSS8, PTK7, PTN, PTP4A3, PTPN13, PTPN5, PTPRF, PYCR3, RAB27B, RAB3C, RAB3D, RAPGEFL1, RARG, RARRES2, RASA4, RCAN2, RGS6, RIN1, RIPK4, RNF128, RNF43, ROR1, RPL7, RPLP0, RPS23, RPS4X, RYR3, SACK1H, SCUBE2, SDC1, SEPTIN4, SERPINF1, SERTAD4, SGPP2, SHOX2, SIM2, SLC60A1, SLC6A15, SLC7A2, SLITRK3, SMO, SMOC2, SOD3, SORBS2, SOX14, SOX15, SPEG, ST6GALNAC1, STEAP4, STUM, SUSD2, SYNGR1, TAGLN, TBX2, TEF, TENM4, TENT5B, TFAP2A, TFAP2C, TINCR, TMEM128, TMEM237, TMPRSS4, TNC, TNS4, TOP2A, TP53AIP1, TP63, TP73, TPM1, TPO, VEGFD, VSNL1, VWA2, VWA7, WDR17, WIPF3, WNT10A, WNT3A, WNT5A, WNT6, ZNF185

Column: 41467_2021_25340_MOESM4_ESM.xlsx-Fig_1D-RNA_sequencing_data
Genes (34): BCL10, BIRC3, CCL2, CCL20, CCL21, CXCL1, CXCL16, CXCL3, CXCL8, CXCL9, CXCR1, CXCR2, IL1B, IL1RN, IL36G, IRAK2, IRF1, IRF4, IRF7, IRF8, MMP1, MMP10, MMP9, NFKB1, NFKBIA, NLRP3, RIPK2, S100A8, S100A9, SLC11A1, TICAM1, TLR2, TRAF1, ZBP1

Column: 41467_2021_25340_MOESM4_ESM.xlsx-Fig_2C-RNA_sequencing_data
Genes (13): CCR7, CD274, CXCR4, EZH2, FOXO1, HIF1A, IL10, IL2RG, IL7R, IRF8, MCL1, SOCS1, TGFB1
